Paper: PMC5935569
Gene lists read by software from the paper's tables and supplementary files (Rummagene). Names were converted to human gene symbols, whatever the organism studied; row order is not kept.

Column: v1.xml-Table_1-Protein_Name
Genes (14): BNIP3, HMGB2, E2F1, NQO1, AR, TPT1, HMGB1, PCNA, HMOX1, TCEAL1, PARP1, YAP1, MMP2, XIAP
